Paper: PMC7057532
Source: Rummagene, which extracts columns of genes from supplementary tables. Genes are given as human symbols even where the study used another organism, and not in the table's order.

Column: Table_6.xlsx-Munka1-Human_Gene_symbol
Caption: The logFC values of the gene expressions and the statistical evaluations are presented in **Supplementary Table 6**  The log2 fold change (logFC) values of the gene expressions of the ten selected genes in the lungs of mice at three time points (group1, 2 and 3, see text) leading to Th2-type allergic airway inflammation relative to controls and the statistical evaluations. The significant adjusted p-values are highlighted. The threshold of significance: p < 0.05  Click here for additional data file
Genes (10): ANGPT4, PIK3CA, TEK, ANGPT2, KDR, AKT1, NFKB1, PTPRB, NOS3, ANGPT1
